Source: Rummagene, which extracts columns of genes from supplementary tables. Genes are given as human symbols even where the study used another organism, and not in the table's order.

Genes (581): ABL1 ABRAXAS1 ACTB ACTL6A ACTL6B ACTR2 ACTR5 ACTR8 ADPRS ALKBH1 ALKBH2 ALKBH3 ANKLE1 AP5S1 AP5Z1 APEX1 APEX2 APLF APTX ARID1A ARID1B ARID2 ASCC1 ASCC2 ASCC3 ASF1A ATM ATP23 ATR ATRIP ATRX ATXN3 ATXN7 ATXN7L3 AUNIP AXIN2 BABAM1 BABAM2 BACH1 BARD1 BCCIP BCL7A BCL7B BCL7C BLM BOD1L1 BRCA1 BRCA2 BRCC3 BRD7 BRD8 BRIP1 BRME1 BTG2 C14orf39 CCDC117 CDC14B CDC45 CDC5L CDC7 CDCA5 CDK1 CDK2 CDK7 CDK9 CDKN2D CEBPG CENPS CENPX CEP164 CETN1 CETN2 CGAS CHAF1A CHAF1B CHD1L CHEK1 CHEK2 CHRNA4 CIB1 CINP CLSPN CNOT12 COMMD1 CRY2 CSNK1E CUL4A CUL4B CYREN DCLRE1A DCLRE1B DCLRE1C DDB1 DDB2 DDX1 DDX11 DEK DHX9 DMAP1 DMC1 DNA2 DNTT DOT1L DPF1 DPF2 DPF3 DTL DTX3L DYRK1B EEPD1 EGFR EID3 EME1 EME2 EMSY ENDOV ENY2 EP400 EPC1 EPC2 ERCC1 ERCC2 ERCC3 ERCC4 ERCC5 ERCC6 ERCC6L2 ERCC8 ESCO2 ETAA1 EXD2 EXO1 EXO5 EYA1 EYA2 EYA3 EYA4 FAAP100 FAAP20 FAAP24 FAM111A FAM168A FAN1 FANCA FANCB FANCC FANCD2 FANCE FANCF FANCG FANCI FANCL FANCM FBH1 FBXO6 FBXW7 FEN1 FGF10 FH FIGNL1 FMN2 FMR1 FOXM1 FTO FUS FZR1 GADD45A GCNA GEN1 GGN GINS2 GINS4 GTF2H1 GTF2H2 GTF2H2C GTF2H2C_2 GTF2H3 GTF2H4 GTF2H5 H2AC25 H2AX HDAC10 HDGFL2 HELB HELQ HERC2 HINFP HLTF HMCES HMGA2 HMGB1 HMGB2 HMGN1 HPF1 HROB HSF1 HSF2BP HUS1 HUS1B HUWE1 IFFO1 ING3 INIP INO80 INO80B INO80C INO80D INO80E INTS3 JMY KASH5 KAT2A KAT2B KAT5 KAT7 KDM1A KDM2A KDM4D KHDC3L KIF22 KIN KLHL15 KMT5B KMT5C LIG1 LIG3 LIG4 MAD2L2 MAGEF1 MARF1 MBD4 MBTD1 MC1R MCM2 MCM3 MCM4 MCM5 MCM6 MCM7 MCM8 MCM9 MCMDC2 MCRS1 MDC1 MEAF6 MEIOB MEIOC MEN1 MGME1 MGMT MLH1 MLH3 MMS19 MMS22L MNAT1 MORF4L1 MORF4L2 MPG MRE11 MRGBP MRNIP MSH2 MSH3 MSH4 MSH5 MSH6 MTA1 MUS81 MUTYH NABP1 NABP2 NBN NEIL1 NEIL2 NEIL3 NFRKB NHEJ1 NIPBL NONO NOP53 NPAS2 NPM1 NSD2 NSMCE1 NSMCE2 NSMCE3 NSMCE4A NTHL1 NUCKS1 NUDT1 NUDT16L1 NYNRIN OGG1 OOEP OTUB1 OTUB2 PAGR1 PALB2 PARG PARK7 PARP1 PARP10 PARP2 PARP3 PARP4 PARP9 PARPBP PAXIP1 PAXX PBRM1 PCLAF PCNA PDS5A PDS5B PHF10 PIAS4 PIF1 PML PMS1 PMS2 PNKP POGZ POLA1 POLB POLD1 POLD2 POLD3 POLD4 POLDIP2 POLE POLE2 POLG POLG2 POLH POLI POLK POLL POLM POLN POLQ POLR2I POT1 PPP4C PPP4R2 PPP4R3B PPP5C PRDM9 PRIMPOL PRKCG PRKDC PRMT6 PRPF19 PSMD14 PSME4 PTTG1 PWWP3A RAD1 RAD17 RAD18 RAD21 RAD21L1 RAD23A RAD23B RAD50 RAD51 RAD51AP1 RAD51AP2 RAD51B RAD51C RAD51D RAD52 RAD54B RAD54L RAD9A RAD9B RADX RBBP8 RBX1 RCHY1 REC8 RECQL RECQL4 RECQL5 REV1 REV3L REXO4 RFC1 RFC2 RFC3 RFC4 RFC5 RFWD3 RHNO1 RIF1 RMI1 RMI2 RNASEH2A RNASEH2B RNASEH2C RNF111 RNF113A RNF138 RNF168 RNF169 RNF8 RPA1 RPA2 RPA3 RPA4 RPAIN RPS3 RRM1 RRM2B RTEL1 RUVBL1 RUVBL2 SAMHD1 SETD2 SETMAR SETX SF3B3 SF3B5 SFPQ SFR1 SGF29 SHLD1 SHLD2 SHLD3 SHPRH SIRT1 SIRT6 SIRT7 SLC30A9 SLF1 SLF2 SLX1A SLX1B SLX4 SMARCA2 SMARCA4 SMARCA5 SMARCAD1 SMARCAL1 SMARCB1 SMARCC1 SMARCC2 SMARCD1 SMARCD2 SMARCD3 SMARCE1 SMC1A SMC3 SMC5 SMC6 SMCHD1 SMG1 SMUG1 SPATA22 SPIDR SPIRE1 SPIRE2 SPO11 SPRTN SSRP1 STUB1 SUMO1 SUPT16H SUPT20H SUPT3H SUPT7L SWI5 SWSAP1 SYCP1 TADA1 TADA2B TADA3 TAF10 TAF12 TAF2 TAF4 TAF5 TAF5L TAF6 TAF6L TAF7 TAF9 TAOK1 TAOK3 TDG TDP1 TDP2 TENT4A TERF2 TERF2IP TEX12 TEX15 TEX264 TFIP11 TFPT TICRR TIGAR TIMELESS TMEM161A TNP1 TONSL TOP3A TOPBP1 TP53 TP53BP1 TP73 TRAIP TREX1 TREX2 TRIM28 TRIP12 TRIP13 TRRAP TTC5 TTF2 TWIST1 UBE2A UBE2B UBE2D3 UBE2N UBE2NL UBE2T UBE2U UBE2V1 UBE2V2 UBE2W UBQLN4 UBR5 UCHL5 UFL1 UHRF1 UIMC1 UNG UPF1 USP1 USP10 USP22 USP28 USP3 USP43 USP45 USP47 USP51 USP7 UVRAG UVSSA VCP VCPIP1 VPS72 WAS WDHD1 WDR33 WDR48 WDR70 WRAP53 WRN WRNIP1 XAB2 XNDC1N XPA XPC XRCC1 XRCC2 XRCC3 XRCC4 XRCC5 XRCC6 YEATS4 YY1 ZBTB1 ZBTB7A ZCWPW1 ZFYVE26 ZMPSTE24 ZNF365 ZRANB3 ZSWIM7
Column: DataSheet_1.xlsx-Table_S1-Supplemental_materials_table_S1_DNA_damage_repair_DDR_-related_mRNA
Caption: project in the MSigDB database, a total of 588 DDR-related mRNAs were obtained ( **Supplemental Materials Table 1**)  Click here for additional data file

Genes (130): ACTL6A ACTR5 ANKLE1 ASCC3 ATR AUNIP BARD1 BCL7A BLM BRCA1 BRCA2 BRIP1 BTG2 CDC45 CDC7 CDCA5 CDK1 CDK2 CENPS CGAS CHAF1A CHAF1B CHEK1 CHEK2 CLSPN DCLRE1A DCLRE1B DDX11 DNA2 DPF1 DTL DTX3L EME1 ESCO2 EXO1 EYA4 FAAP24 FAM111A FANCA FANCB FANCC FANCD2 FANCF FANCG FANCI FANCL FANCM FEN1 FGF10 FIGNL1 FOXM1 GEN1 GINS2 GINS4 HELB HMGA2 HSF2BP KAT2A KAT2B KIF22 KMT5C LIG1 MC1R MCM2 MCM3 MCM4 MCM6 MCM7 MCM8 MCMDC2 MGME1 MMS22L MRGBP MSH2 MSH5 NEIL2 NEIL3 NSD2 PALB2 PARP9 PARPBP PCLAF PCNA PIF1 POLA1 POLD1 POLD3 POLE POLE2 POLG2 POLQ PRKCG PRKDC PTTG1 RAD18 RAD21 RAD51 RAD51AP1 RAD51D RAD54B RAD54L RBBP8 RECQL4 RFC3 RFC4 RFC5 RFWD3 RIF1 RMI1 RMI2 RNASEH2A RUVBL1 TAF2 TAF4 TICRR TIMELESS TONSL TOPBP1 TRAIP TRIP13 TRRAP TTF2 UBE2T UHRF1 USP43 WDHD1 XRCC2 XRCC3 YEATS4 ZRANB3
Column: DataSheet_1.xlsx-Table_S2-Supplemental_materials_table_S2_Differentially_expressed_DDR-related_mRNA
Caption: project in the MSigDB database, a total of 588 DDR-related mRNAs were obtained ( **Supplemental Materials Table 1**)  Click here for additional data file

Genes (56): AUNIP BLM BRCA1 BRCA2 BRIP1 BTG2 CDC45 CDC7 CDCA5 CDK1 CHAF1B CHEK1 CLSPN DDX11 DNA2 DPF1 DTL EME1 ESCO2 EXO1 FANCA FANCB FANCD2 FANCI FOXM1 GEN1 GINS4 HMGA2 MCM2 MCM4 MCM7 MCM8 MMS22L MSH5 NEIL3 PARPBP PIF1 POLE2 POLQ RAD51 RAD51AP1 RAD54B RAD54L RECQL4 RFC3 RFC4 RMI2 TICRR TIMELESS TONSL TRAIP TRIP13 UBE2T UHRF1 WDHD1 XRCC2
Column: DataSheet_1.xlsx-Table_S3-Supplemental_materials_table_S3_DDR-related_mRNA-lncRNA_Co-expression_network
Caption: project in the MSigDB database, a total of 588 DDR-related mRNAs were obtained ( **Supplemental Materials Table 1**)  Click here for additional data file

Genes (2153): AAAS AACS ABCA13 ABCA2 ABCA3 ABCA7 ABCB8 ABCC4 ABCC6 ABCD1 ABCF2 ABHD13 ABHD15 ABTB1 ACACA ACADM ACBD3 ACBD5 ACE ACER3 ACIN1 ACKR2 ACKR5 ACLY ACMSD ACOT2 ACOT9 ACOXL ACSL6 ACSM2A ACSM2B ACTA2 ACTR2 ACTR8 ACVR2A ADAD2 ADAM17 ADAM2 ADAM21 ADAM23 ADAM28 ADAM32 ADAM9 ADAMTS10 ADAMTS19 ADAMTS20 ADAMTS5 ADAMTSL1 ADAMTSL4 ADCK2 ADCY2 ADCY8 ADGRA2 ADGRB3 ADGRE5 ADGRF4 ADGRG5 ADGRL1 ADGRL2 ADGRL3 ADGRV1 ADISSP ADNP ADPGK ADSS2 AFDN AFF2 AFF4 AFTPH AGAP4 AGAP9 AGO3 AGR3 AGTR1 AGTR2 AHNAK2 AIDA AKAP1 AKAP13 AKAP9 ALDH16A1 ALDH18A1 ALDH1B1 ALDOA ALDOB ALKAL1 ALOX12B ALPG ALPI AMER3 AMH AMHR2 AMMECR1L AMT ANAPC1 ANAPC2 ANAPC5 ANK1 ANK3 ANKFY1 ANKHD1-EIF4EBP3 ANKLE1 ANKRD11 ANKRD17 ANKRD20A1 ANKRD30A ANKRD30B ANKRD50 ANKRD54 ANO7 ANTXR2 AP1G2 AP1S1 AP3B2 AP5Z1 APH1A APLN APOA2 APOA4 APOB APOBEC2 APOBEC3G APOBR APOC1 AQR ARAP3 ARFGEF1 ARFGEF2 ARHGAP1 ARHGAP10 ARHGAP17 ARHGAP21 ARHGAP30 ARHGAP35 ARHGAP36 ARHGAP45 ARHGEF17 ARHGEF2 ARHGEF4 ARHGEF6 ARHGEF9 ARID1A ARID1B ARID4A ARID4B ARID5A ARID5B ARL2 ARL2BP ARMC2 ARMC3 ARMC8 ARMCX5 ARMH3 ARNT ARPC1B ARPC2 ARRDC1 ARSB ARSG ARVCF ASAP3 ASB9 ASNSD1 ASPM ASTN1 ASXL2 ASXL3 ATAD2 ATAD2B ATAD3B ATAD3C ATAD5 ATCAY ATF5 ATG2A ATG2B ATG4B ATIC ATL2 ATM ATP13A2 ATP1A1 ATP1A3 ATP1A4 ATP2A1 ATP2B1 ATP2B2 ATP2C2 ATP4A ATP5F1E ATP5PF ATP6V0D1 ATP6V1C2 ATP7B ATP8A2 ATP8B2 ATR ATRIP ATRX AUNIP AUTS2 AVIL AVPR1B AZU1 B3GNT2 B3GNT8 BAHD1 BAP1 BASP1 BAZ1B BAZ2A BBS2 BBS9 BCCIP BCL2L14 BCL2L15 BCL9L BDKRB2 BEND3 BEND7 BEST2 BICC1 BICD2 BICDL1 BIN2 BIRC6 BMP4 BMS1 BOD1 BPIFA1 BPIFB6 BPTF BRAT1 BRINP2 BRIP1 BRS3 BRWD3 BTN2A2 BTNL8 BUD31 BZW2 C15orf62 C16orf78 C17orf58 C1S C1orf21 C1orf56 C1orf94 C2CD4A C5 C5orf24 C9 CABIN1 CABS1 CACNA1A CACNA1C CACNA1E CACNA1H CACNA1I CAD CADM2 CALB1 CALCOCO1 CAMKK1 CAMKV CAMSAP1 CAMSAP3 CAND2 CAPN7 CAPNS2 CAPS2 CAPZA3 CARD10 CASC3 CASD1 CASKIN2 CASP8 CASP9 CASQ2 CASR CAVIN4 CBL CCAR1 CCDC102B CCDC124 CCDC14 CCDC142 CCDC144A CCDC146 CCDC152 CCDC158 CCDC178 CCDC18 CCDC40 CCDC54 CCNB3 CCNK CCNL2 CCNT1 CCR10 CCR9 CCSER2 CCT6A CCT8L2 CD180 CD300E CD320 CD46 CD81 CD86 CD93 CDC42BPA CDCA2 CDH24 CDH26 CDH3 CDK11A CDK12 CDK14 CDK7 CDR2 CDRT15 CEBPA CEBPZ CECR2 CEL CELF3 CELSR1 CENPF CENPP CEP128 CEP290 CEP295 CEP85 CERS5 CES3 CFAP221 CFAP43 CFAP44 CFAP46 CFAP47 CFH CFLAR CGB2 CHCHD6 CHD1 CHD6 CHERP CHM CHMP2A CHMP2B CHRDL1 CHRM3 CHRNA1 CHST13 CHST2 CHST3 CHST5 CIC CIMAP1A CIMAP2 CIMIP5 CIZ1 CKS2 CLCNKA CLDN14 CLDN2 CLK1 CLK3 CLN5 CLOCK CLP1 CLTC CMTM5 CMTR1 CNBD1 CNBP CNGA1 CNOT3 CNTFR CNTN5 CNTNAP3B CNTNAP4 COBL COG1 COG5 COG8 COIL COL11A1 COL12A1 COL14A1 COL18A1 COL1A2 COL21A1 COL22A1 COL3A1 COL6A5 COPA COQ8A COX5B COX7A2L CP CPAMD8 CPN2 CPSF1 CPT2 CPZ CR1 CRACR2B CRAMP1 CRB1 CREB5 CREBBP CRLF3 CRMP1 CRNKL1 CRYBA1 CSF1 CSF2RB CSK CSMD1 CSMD2 CSMD3 CSNK2A1 CSRNP3 CTAGE1 CTAGE8 CTBP1 CTDSP1 CTNNA2 CTNND1 CTNND2 CTRB2 CTSD CUL3 CUL4A CWC22 CXCL6 CXCR2 CYLC1 CYP17A1 CYP1A1 CYP26A1 CYP2A6 CYP2D7 CYP4Z1 CYS1 CYTH3 DARS2 DBNL DBX1 DCAF8L2 DCC DCDC1 DCHS1 DCLRE1B DCLRE1C DCTN1 DCTN2 DDIT4 DDX1 DDX17 DDX23 DDX3X DDX54 DDX59 DDX6 DDX60 DEGS1 DEMA1 DENND1A DENND1B DENND1C DENND2A DENND2B DENND4C DENND6A DGKG DGLUCY DHDH DHFR2 DHRS7C DHX15 DHX32 DIAPH1 DICER1 DIRAS3 DIS3 DIS3L2 DISP2 DLC1 DLD DLG2 DMAC2L DMD DMGDH DMXL1 DNAH14 DNAH17 DNAH2 DNAH6 DNAI3 DNAI4 DNAJB6 DNAJC12 DNAJC13 DNAJC18 DNAJC27 DNAJC5B DNASE2B DND1 DNM2 DNMT1 DNMT3A DOCK7 DOK3 DOP1A DPCD DPF1 DPF3 DPP3 DPP4 DPYD DPYSL5 DRAP1 DSG1 DSG2 DST DTNB DTX2 DUOX2 DUSP26 DVL1 DYNC1LI1 DYNC2H1 DYNC2I2 DYNC2LI1 DYNLT4 DYRK1A DYRK2 DYSF E2F7 E4F1 EARS2 EBAG9 EBF1 ECM1 ECPAS ECT2L EDC4 EDDM3B EDEM3 EDRF1 EEF1D EEF2K EFCAB5 EGFR EGR4 EHBP1L1 EID1 EID3 EIF2B2 EIF2D EIF3A EIF4B EIF4E EIF4G3 EIF5B ELAC2 ELAPOR2 ELAVL4 ELL3 ELMO2 ELN ELOA2 EMC3 EMC9 EMID1 ENG ENKD1 ENPP3 ENY2 EPAS1 EPB41 EPC2 EPHA3 EPHA6 EPHB4 EPS8L3 ERBB2 ERCC1 ERCC5 ERCC6L2 ERICH1 ERICH3 ERICH6 ERMARD ERO1B ESCO1 ETAA1 EVA1A EVPL EVPLL EXOC3L4 EXOC6B EXOSC1 EYS FAF2 FAM110B FAM110C FAM117B FAM149A FAM149B1 FAM170A FAM217B FAN1 FANCB FANCD2 FANCI FANCM FAR1 FARP2 FARSB FASTKD1 FAT1 FAT3 FAT4 FBF1 FBLN7 FBN3 FBXO16 FBXO2 FBXO27 FBXO45 FBXW5 FCGBP FCGR2C FCHSD1 FCRL1 FCRLB FCSK FERD3L FEZF1 FEZF2 FGA FGD1 FGF20 FGGY FGL2 FHAD1 FILIP1L FKBP14 FKBP4 FLG FLNA FLT3LG FMN2 FNDC1 FNTA FOCAD FOLR1 FOLR2 FOLR3 FOXA1 FOXD4 FOXE1 FOXK2 FOXL1 FOXQ1 FPGT-TNNI3K FREM1 FRG2 FRY FRYL FTSJ3 FUCA1 FUS FUT2 FUT7 FUT8 FUT9 FUZ FXYD6 FZD1 FZD8 G3BP2 GABPA GABPB1 GABRA1 GABRA4 GABRG1 GABRG2 GABRP GAL3ST2 GALNT1 GALNT15 GALNTL5 GAR1 GAREM2 GARIN1B GARIN3 GARIN5B GARRE1 GATA3 GATA5 GATAD2B GBE1 GBP1 GBP3 GCKR GCN1 GCSAM GDAP1 GDF10 GDF2 GDF3 GEMIN5 GET3 GFRA2 GGA3 GJA1 GJA9 GK2 GLCE GLRB GLT1D1 GMEB1 GMEB2 GNAQ GNAS GNAT3 GNB4 GNL3 GNL3L GNPAT GNS GOLGA3 GOLGA6L6 GOLGB1 GON4L GPANK1 GPATCH2L GPBP1L1 GPC5 GPC6 GPD2 GPHB5 GPN2 GPNMB GPR160 GPR173 GPR179 GPR22 GPR37 GPR39 GPR52 GPR68 GPR87 GPX1 GRAMD1B GRB10 GRB14 GRB7 GRIA1 GRIA4 GRID2 GRIK3 GRIP1 GRK1 GRM1 GRM5 GRM8 GSN GSPT1 GSR GSTK1 GSX2 GTF2A1 GTF2E1 GTF2I GTF2IRD2 GTF2IRD2B GUCY2C GUK1 GULP1 GYPC H1-0 H1-2 H1-5 H2AC13 H2AC7 H3-7 H3C3 H3C8 H4C1 H4C2 HACL1 HAPLN2 HARS1 HAUS6 HBS1L HDAC10 HDAC11 HDGF HEATR5B HECTD1 HECTD4 HELZ HEMGN HEMK2 HEPH HEPHL1 HERC1 HERC2 HERPUD2 HEXD HIVEP1 HIVEP2 HLA-DMA HLA-DPA1 HLX HMBS HMCN1 HMG20B HMGB1 HMMR HNRNPA1 HNRNPM HORMAD1 HOXC11 HOXC4 HOXD9 HP1BP3 HPR HRC HRH3 HRNR HSD17B4 HSF2 HSH2D HSP90AB1 HSPA5 HTR1D HTR1E HTR3B HTR5A HTT HUWE1 HYCC1 HYDIN ICE1 IER3IP1 IFI16 IFI44L IFIT5 IFNAR1 IFRD1 IFT140 IFT172 IFT46 IGF2BP2 IGSF9B IK IKZF3 IL17RA IL18RAP IL2RB IL32 IL33R IL34 IL3RA IL40 IL4I1 ILDR2 ILF3 INHBA INKA1 INO80 INPP5D INSYN2B INTS15 INTS2 INTS3 INTS4 IPO11 IPO5 IQSEC2 IRAK1 IRAK1BP1 IRF4 IRF6 IRS2 IRX2 IRX3 IRX4 IRX6 ITGA4 ITGA6 ITGA7 ITGAX ITGB3 ITGB8 ITPR1 ITPR2 ITPR3 ITPRIPL2 JADE1 JAG2 JAK2 JAK3 JAKMIP1 JARID2 JMJD6 JPT1 JRK JUP KANK1 KANSL1L KAT8 KATNA1 KATNAL2 KBTBD11 KCNA4 KCNAB1 KCNC3 KCNC4 KCND3 KCNE4 KCNH4 KCNH5 KCNH6 KCNJ12 KCNK3 KCNK9 KCNMA1 KCNS1 KCNT1 KCTD15 KCTD8 KDM2A KDM3B KDM5A KDM5B KHSRP KIAA1586 KIAA1755 KIAA2013 KIDINS220 KIF14 KIF16B KIF1B KIF2C KIF3C KIFBP KIR2DL4 KIRREL1 KIT KL KLC2 KLC4 KLF13 KLHDC2 KLHDC3 KLHDC8A KLHL1 KLHL13 KLHL2 KLHL4 KLK11 KLK5 KMT2B KMT2C KMT2D KMT5B KNL1 KNOP1 KNTC1 KPLCE KPNA7 KPRP KRABD3 KRAS KREMEN1 KRT19 KRT33B KRT38 KRT6A KRT6B KRT72 KRT73 KRT74 KRT80 KRT85 KRT9 KRTAP13-1 KRTAP4-6 KRTAP4-8 KRTAP9-4 KTN1 KYNU LACTB LAIR2 LAMA2 LAMA3 LAMA5 LAMB3 LARP4B LARP7 LAS1L LCA5L LCN1 LDB3 LDLRAP1 LETMD1 LGALS9 LHX5 LHX9 LIG3 LIPE LIPJ LMAN1L LMNB1 LMNTD2 LMOD3 LONP1 LPA LPAR4 LRBA LRCH4 LRFN2 LRGUK LRP1 LRP1B LRP2 LRP4 LRRC19 LRRC23 LRRC37A LRRC37B LRRC41 LRRC45 LRRC46 LRRC57 LRRC66 LRRC7 LRRC8B LRRD1 LRRK1 LRRK2 LRRTM3 LRRTM4 LTB4R2 LTK LUC7L3 LYPD3 LYST LZTR1 MAB21L3 MAB21L4 MACF1 MACROD2 MAG MAGEA1 MAGEA12 MAGEB10 MAGEB2 MAGEB4 MAGEC1 MAGED1 MAL MAN2B2 MAN2C1 MAP1B MAP2K6 MAP3K2 MAP3K6 MAP3K7 MAPK10 MAPK15 MAPK1IP1L MAPK6 MAPK8IP3 MAPKAPK2 MAPKBP1 MAPT MARK2 MARK3 MAT2A MATN1 MC1R MCF2L2 MCM3AP MCM6 MCM8 MCTP2 MDFIC MDN1 ME1 MED1 MED12L MED14 MED19 MED23 MEGF10 MEGF8 MEI1 MEIOC MEIS2 MELK MERTK MFAP3 MFHAS1 MFN2 MFSD2B MGA MGARP MGAT2 MGAT3 MGAT4B MICAL3 MIER3 MKI67 MKS1 MLH3 MLLT3 MLX MMACHC MMD2 MMP11 MNMIP1 MORC3 MORN1 MPP4 MPRIP MRAP2 MRC2 MROH2B MRPL3 MRPL40 MRPS22 MRRF MRTO4 MS4A2 MSH5 MSH6 MSL2 MSTO1 MSX2 MTA2 MTERF3 MTF2 MTFR1 MTHFR MTIF2 MTIF3 MTMR3 MTMR7 MTNAP1 MTO1 MTPN MTRF1L MUC16 MUC4 MUC5B MUC6 MUCL3 MX2 MYCN MYEF2 MYH10 MYH15 MYH6 MYH7 MYH8 MYH9 MYL1 MYO18A MYO5A MYOCD MYOM3 MYPOP NAA35 NAALADL2 NACA NACAD NACC1 NADK NANOG NAP1L3 NASP NAV3 NAXE NBAS NBPF15 NBR1 NCAM2 NCOA3 NCOR1 NDC1 NDRG3 NDST1 NEB NECAP1 NECTIN3 NEIL3 NEK10 NELFA NELFE NETO1 NEUROG3 NEXN NF1 NFATC2 NFATC3 NFE2L2 NFIA NFIB NFRKB NFX1 NFXL1 NHS NIBAN1 NIP7 NIPBL NISCH NKAIN4 NKX2-5 NLRC4 NLRP6 NMNAT2 NMT1 NOMO1 NOPCHAP1 NOS1 NOS3 NOTCH1 NOTCH2 NOTCH3 NPAP1 NPC1L1 NPHP3 NPIPB15 NPR2 NPR3 NR1I3 NRAP NRAS NRDE2 NRF1 NRXN2 NSD1 NT5DC4 NTHL1 NUAK2 NUCB2 NUCKS1 NUDT11 NUP88 NUSAP1 NUTM2A NYNRIN OBSL1 ODF2 OGFOD3 OGT OLFML3 OLIG3 ONECUT3 OPN3 OR1D4 OR1L8 OR2A2 OR2T34 OR4A5 OR4C6 OR51E1 OR51L1 OR52N4 OR5C1 OR5H1 OR5J2 OR6A2 OR7D2 ORAI2 OSBP2 OSBPL7 OSCP1 OTUB1 OTUD1 OTUD3 OTUD4 OTUD6B OTX2 OXLD1 P2RY13 PA2G4 PABIR1 PABPC1L2B PACRGL PADI3 PAF1 PAFAH1B1 PAK1IP1 PALLD PANK1 PANK2 PARP12 PARP14 PARP15 PAX1 PAXIP1 PBOV1 PBRM1 PCDH10 PCDH15 PCDH18 PCDH7 PCDHA6 PCDHA9 PCDHB14 PCDHB4 PCDHB7 PCDHB9 PCDHGA4 PCDHGA8 PCDHGA9 PCDHGB5 PCIF1 PCK1 PCLO PCOLCE PCYT1B PCYT2 PDE10A PDE11A PDE3A PDE6A PDHA2 PDK4 PDLIM1 PDLIM5 PDP1 PDP2 PDPK1 PDS5A PDSS2 PDYN PEBP4 PEMT PER2 PER3 PEX1 PEX19 PF4V1 PFDN4 PGA3 PGAP1 PGAP6 PGBD2 PGR PHAF1 PHC1 PHC2 PHEX PHF20L1 PHF21A PHF21B PHF23 PHF3 PHKA1 PHKB PHLDA3 PHLPP1 PIAS2 PIDD1 PIEZO1 PIGR PIGW PIK3C2A PIK3C2B PIK3CA PIK3CB PIK3CD PIM2 PIM3 PIP4P2 PIP5K1B PITRM1 PITX1 PKD1 PKD1L1 PKD1L2 PKD1L3 PKD2L1 PKHD1 PKHD1L1 PLA2G4F PLCE1 PLCL1 PLCZ1 PLD6 PLEKHA3 PLEKHA8 PLEKHG5 PLEKHH1 PLIN2 PLIN5 PLK4 PLPPR5 PLXNA3 PLXNB2 PLXNC1 PLXND1 PMS2 PNMA8B PNPLA6 PNPLA7 POLA1 POLD2 POLDIP2 POLE4 POLR1A POLR2J3 POLR3B POM121 POM121L12 POPDC2 POR PORCN POTEA POTEE POTEH POTEM POU2F2 POU4F2 POU4F3 PPARGC1B PPEF1 PPFIA1 PPFIA2 PPL PPM1D PPM1H PPP1R14D PPP1R18 PPP1R36 PPP1R3B PPP1R9A PPP2R5D PPP6R1 PPP6R3 PPT2 PPWD1 PPY PRAMEF10 PRAMEF15 PRDM7 PRDM9 PRELP PRG4 PRICKLE2 PRIM2 PRKCSH PRKDC PRLR PRMT2 PRPF38B PRR14L PRR19 PRR32 PRR35 PRRC1 PRRC2B PRRG1 PRSS57 PRX PSIP1 PSMA6 PSMC3 PSME4 PTBP1 PTBP2 PTCD3 PTCH1 PTDSS2 PTGER3 PTGR1 PTK7 PTPMT1 PTPN20 PTPN23 PTPN6 PTPRF PTPRH PTPRZ1 PUS7 PVRIG PXDNL QPCT QRICH1 QRICH2 QSER1 QTGAL RAB11B RAB12 RAB28 RAB3GAP1 RAB3GAP2 RAB42 RABEP1 RABEP2 RABL6 RAD17 RAD21 RAD23A RAD54L2 RAET1L RAF1 RALGAPA1 RAN RANBP10 RAPGEF1 RAPGEF5 RARS2 RASA4B RASAL2 RASD1 RASSF2 RBAK-RBAKDN RBBP5 RBBP6 RBBP8NL RBFOX3 RBM12B RBM15B RBM17 RBM20 RBM23 RBM27 RBM33 RBM39 RBM4 RBM4B RBMX RC3H2 RDH13 RECK RECQL4 REDIC1 REEP6 REM1 RESF1 REV3L REXO1 RFX4 RGL1 RGPD4 RGS12 RGS4 RGSL1 RIF1 RIMBP2 RIMS1 RINL RITA1 RLN1 RNASEH2C RNF130 RNF135 RNF182 RNF213 RNF216 RNF26 RNF31 RNF8 RNPC3 RNPS1 ROBO3 ROCK2 RORC RP1L1 RPGR RPGRIP1 RPL13A RPL26 RPL5 RPL8 RPLP0 RPLP1 RPN1 RPS4X RPS5 RPS6KA5 RPS6KA6 RRAGA RRAGD RRAS2 RRP7A RRS1 RSF1 RSPO2 RTKN2 RTL1 RTL6 RTL9 RUFY3 RUNDC1 RXFP2 RYR1 RYR3 S1PR3 S1PR5 SACK1B SACK1G SACS SAE1 SAFB SAGE1 SALL4 SART1 SART3 SASH3 SBDS SBNO1 SCAF1 SCAF4 SCAF8 SCAP SCARB2 SCCPDH SCG2 SCGB2B2 SCIN SCN5A SCN7A SCRN1 SDAD1 SDK2 SEC16A SEC63 SECISBP2 SELENOI SELENOO SELP SEMA3F SEMA5B SEMA6A SEPTIN4 SEPTIN6 SEPTIN7 SERINC1 SERINC5 SERPINA9 SERPINE2 SERTAD4 SETD1A SETD3 SETX SFN SFPQ SGTB SH2B1 SHANK2 SHE SHISA6 SHKBP1 SHOC2 SHROOM3 SI SIAE SIGLEC9 SINHCAF SIRAL1 SIRT5 SIRT6 SKAP2 SKI SKIC2 SKIDA1 SLAMF8 SLC12A7 SLC12A8 SLC13A4 SLC16A7 SLC17A4 SLC1A2 SLC23A1 SLC23A2 SLC24A2 SLC25A27 SLC25A4 SLC25A42 SLC25A46 SLC25A5 SLC26A6 SLC26A8 SLC27A1 SLC2A1 SLC30A1 SLC30A9 SLC35E3 SLC35F3 SLC35G5 SLC38A11 SLC38A8 SLC39A6 SLC39A9 SLC43A1 SLC4A10 SLC4A9 SLC52A2 SLC5A3 SLC5A4 SLC5A5 SLC68A1 SLC8B1 SLCO2A1 SLFN5 SMARCA1 SMARCA5 SMARCAL1 SMARCB1 SMC3 SMOC1 SMPD3 SMPD4 SMTNL1 SMURF1 SNRNP200 SNTG1 SNW1 SNX19 SNX20 SNX25 SNX31 SOCS3 SOCS4 SORBS3 SORL1 SOS1 SOSTDC1 SOWAHA SOX11 SOX12 SOX13 SOX4 SP1 SP140 SP6 SPACA1 SPAG1 SPAG11A SPAG11B SPAG7 SPATA18 SPATA25 SPATA31A1 SPATA31C2 SPATA31D1 SPATA31H1 SPDL1 SPECC1L SPEF2 SPEN SPHK2 SPHKAP SPIB SPMAP1 SPRR2E SPTBN1 SPTBN4 SPTBN5 SPZ1 SRCAP SRPRA SRSF7 SRSF8 SSC5D ST3GAL2 ST8SIA2 STAB1 STAG2 STAT1 STAT3 STAU1 STAU2 STC1 STK10 STK11 STK3 STON1 STRBP STRIP1 SUCLG2 SUGT1 SULF1 SUN2 SURF4 SV2B SVEP1 SYBU SYCE2 SYCP3 SYMPK SYNCRIP SYNE1 SYNGAP1 SYNJ1 SYNJ2 SYT10 SZT2 TAAR2 TAB2 TAB3 TACC2 TACSTD2 TAF1B TAF1C TAF1L TAF3 TAF7 TAF9B TAOK2 TAS1R3 TAS2R20 TAS2R40 TAS2R43 TATDN1 TBC1D10A TBC1D22A TBC1D32 TBCE TCERG1L TCF3 TCOF1 TCP11L2 TCTN1 TDRD6 TECTA TELO2 TENM3 TENM4 TEPSIN TET1 TET2 TEX13A TEX15 TFAP2B TFAP2D TGFBRAP1 TGIF1 THAP5 THBS3 THOC5 THRA TIMM44 TIPE1 TKFC TLE4 TLR7 TM9SF2 TM9SF4 TMC4 TMCC3 TMCO2 TMEM102 TMEM132D TMEM182 TMEM200A TMEM253 TMEM259 TMEM82 TMEM94 TMPRSS13 TMX2 TNIK TNIP1 TNKS TNPO1 TNRC6A TNRC6B TNRC6C TNS3 TNXB TOMM20 TOP1 TOP1MT TOR1AIP2 TP53 TP53BP1 TP63 TPGS2 TPH1 TPM1 TPP2 TPR TPST1 TRAF3 TRAF7 TRAM1L1 TREML4 TRIM13 TRIM16 TRIM23 TRIM26 TRIM28 TRIM37 TRIM44 TRIM45 TRIM66 TRIP12 TRIP6 TRMT44 TRMT6 TRMT9B TRMU TRPA1 TRPC3 TRPC7 TRPM5 TRPS1 TRPV2 TRPV4 TRPV6 TSGA10 TSHZ1 TSLIG3C TSPAN15 TSR2 TTC13 TTC14 TTC23 TTC28 TTC3 TTC7B TTC9 TTF1 TTN TUBA1A TUBA1C TUBB TULP3 TULP4 TUSC3 TXK TXLNB TXNDC16 TYK2 TYRO3 TYSND1 UACA UBAP2 UBD UBE2C UBE2F UBE2G2 UBE2M UBE2NL UBE3C UBFD1 UBN1 UBQLN1 UBR1 UBR2 UBR3 UBR4 UBR5 UBTD1 UBXN4 UCK1 UCKL1 UCP1 UGT2B7 ULBP2 ULK1 UMODL1 UPK3BL1 UQCC1 UQCR10 USH2A USP12 USP13 USP17L15 USP19 USP20 USP27X USP34 USP4 USP48 USP5 USP6NL UTP14A UTP18 UTP4 UTRN VCAM1 VCX3B VDAC2 VGF VHL VPS13B VPS16 VPS25 VPS33A VPS35 VPS45 VPS72 VRTN VSIG2 VSIG4 VSIG8 VWA8 VWC2 VWF VXN WAC WASF2 WASHC3 WASHC4 WBP1 WDFY1 WDFY3 WDR25 WDR33 WDR4 WDR41 WDR45B WDR5B WDR62 WDR7 WDR81 WDR87 WDR88 WFDC2 WHRN WLS WNK1 WNK3 WNT5A WNT5B WRN WWC3 XDH XIAP XKR4 XPNPEP2 XPO1 XPO5 XRN2 YARS2 YKT6 YTHDF3 YWHAQ ZAN ZBBX ZBTB1 ZBTB10 ZBTB11 ZBTB33 ZBTB34 ZBTB37 ZBTB43 ZBTB44 ZBTB9 ZC3H11A ZC3H18 ZC3H4 ZCCHC2 ZDHHC17 ZEB1 ZFC3H1 ZFHX3 ZFHX4 ZFP41 ZFP42 ZFP64 ZFPM2 ZFX ZFYVE26 ZHX1 ZMYM2 ZMYND8 ZNF146 ZNF16 ZNF184 ZNF189 ZNF208 ZNF217 ZNF232 ZNF233 ZNF251 ZNF26 ZNF276 ZNF277 ZNF280B ZNF286A ZNF296 ZNF30 ZNF300 ZNF322 ZNF34 ZNF343 ZNF398 ZNF429 ZNF432 ZNF433 ZNF438 ZNF440 ZNF462 ZNF469 ZNF483 ZNF490 ZNF491 ZNF502 ZNF536 ZNF540 ZNF541 ZNF555 ZNF565 ZNF567 ZNF578 ZNF581 ZNF592 ZNF606 ZNF609 ZNF615 ZNF638 ZNF646 ZNF649 ZNF653 ZNF672 ZNF682 ZNF699 ZNF717 ZNF74 ZNF75A ZNF77 ZNF777 ZNF782 ZNF789 ZNF823 ZNF836 ZNF85 ZNF862 ZNG1A ZP2 ZRANB1 ZSWIM8 ZWILCH ZXDA ZYG11A ZZEF1
Column: DataSheet_1.xlsx-Table_S4-Unnamed_1
Caption: project in the MSigDB database, a total of 588 DDR-related mRNAs were obtained ( **Supplemental Materials Table 1**)  Click here for additional data file

Genes (18): CCL5 CD2 CD3D CD3E CIITA CXCL10 CXCL13 CXCR6 GZMB GZMK HLA-DRA HLA-E IDO1 IL2RG LAG3 NKG7 STAT1 TAGAP
Column: DataSheet_1.xlsx-Table_S7-Supplemental_materials_table_S7_The_18_signature_genes_of_the_T-cell-inflamed_signature_TIS_score
Caption: project in the MSigDB database, a total of 588 DDR-related mRNAs were obtained ( **Supplemental Materials Table 1**)  Click here for additional data file

Genes (7): ATR CDH1 CTNNB1 KRAS NRAS PIK3CA TP53
Column: DataSheet_1.xlsx-Table_S8-Unnamed_5
Caption: project in the MSigDB database, a total of 588 DDR-related mRNAs were obtained ( **Supplemental Materials Table 1**)  Click here for additional data file

Paper: PMC10339815
